Paper: PMC2211497
Gene lists read by software from the paper's tables and supplementary files (Rummagene). Names were converted to human gene symbols, whatever the organism studied; row order is not kept.

Column: 1471-2164-8-413.nxml--Gene_symbol
Caption: Between the suicide vs. non-suicide group within schizophrenia, 70 genes were differentially expressed (Table **3**)  Summary of differentially expressed genes between the suicide completer group vs. non-suicide group in schizophrenia with fold change relative to non-suicide groupGJA1MT1XMT1MAGXT2L1SDC4SOX9NTRK2HSPB1EIF5AEFEMP1ID4APOEPLSCR4AGTTUBB2BMT1EFAM107ASLC4A4GLULALDH1L1DDIT4MT1GSLC1A3PPAP2BEMX2TP53BP2MT1HAPOLD1FGFR3FXYD1NOTCH2METTL7ASLC14A1BBOX1MT1FEPHX1SLC7A11TPD52L1RHOBTB3VIL2NDRG2CLDN10NTSR2ITPKBSDC2IL17RBSPON1LOC645745ITGB4MLC1ATP1A2RAB31ATP1B2AHCYL1CX3CR1C3CRHABCG2DUSP6NPYSLC25A23LAPTM5TNFSF10TYROBPCD74P2RY13CSF1RHLA-DRAHLA-DPA1A2M
Genes (69): BBOX1, LAPTM5, ABCG2, EZR, ATP1A2, RHOBTB3, ID4, HLA-DPA1, DDIT4, TPD52L1, NDRG2, FAM107A, CLDN10, TYROBP, ETNPPL, CRH, MT1E, MT1M, APOE, NTRK2, A2M, MT1H, IL17RB, NTSR2, ITGB4, AHCYL1, SLC25A23, MT1G, SLC7A11, MT1X, SLC4A4, SPON1, APOLD1, SDC2, TNFSF10, C3, NOTCH2, PLSCR4, MT1F, TMT1A, FXYD1, EPHX1, CD74, SLC14A1, GJA1, PLPP3, SOX9, SDC4, DUSP6, NPY, ITPKB, ALDH1L1, EIF5A, SLC1A3, EFEMP1, MLC1, GLUL, RAB31, HLA-DRA, FGFR3, AGT, ATP1B2, EMX2, HSPB1, TP53BP2, P2RY13, CSF1R, TUBB2B, CX3CR1
